Gene lists read by software from the paper's tables and supplementary files (Rummagene). Names were converted to human gene symbols, whatever the organism studied; row order is not kept.

Genes (1398): ABCA1, ABCA3, ABCB1, ABCB4, ABCC3, ABCG1, ABCG4, ABHD12, ABI3, ABLIM1, ACBD7, ACE, ACER2, ACER3, ACHE, ACO2, ACOT12, ACOT7, ACP2, ACP4, ACP5, ACVR2B, ACVRL1, ADAM15, ADAP2, ADCY6, ADD2, ADD3, ADGRA1, ADGRG6, ADIPOR1, ADORA2A, ADORA3, ADRB2, ADTRP, AGMAT, AGPAT2, AGTRAP, AHSP, AIF1, AK7, AKR1C3, AKR7A2, ALAD, ALAS2, ALDH2, ALDH3B1, ALDH4A1, ALDOB, ALDOC, ALOX15, ALPK2, AMN, ANGPTL2, ANK1, ANKLE1, ANKRD33, ANKRD34A, ANKRD35, ANKRD37, ANKRD9, ANLN, ANO10, ANO2, AOC3, AP1M2, AP3M2, APLP1, APOA1, APOA4, APOC3, APOL2, AQP1, AQP3, ARAP2, AREL1, ARG1, ARHGAP11A, ARHGAP19, ARHGAP22, ARHGAP28, ARHGEF10L, ARHGEF3, ARHGEF40, ARL2, ARRDC2, ARSG, ART4, ASF1B, ASIC4, ASPM, ATAD5, ATF3, ATG13, ATG4A, ATG4D, ATOSB, ATP10A, ATP11A, ATP13A2, ATP13A4, ATP1A1, ATP1B4, ATP2C2, ATP6V0A4, ATP6V0C, ATP6V0E2, ATP6V1C2, ATP6V1E1, ATP8A1, ATP8B2, AURKA, AURKB, AVPI1, AZU1, B3GNT3, B3GNT6, B3GNT8, B4GALT5, BARD1, BBS10, BBS12, BCAM, BCAS1, BCAT1, BCL11B, BCL2L1, BCL2L13, BCL2L2, BDH1, BDKRB1, BEND6, BGN, BICDL1, BIRC5, BLVRB, BMP1, BNIP3L, BPGM, BPIFB4, BRCA1, BRI3BP, BRINP1, BRIP1, BRSK1, BSDC1, BTBD19, BTBD3, BTG3, BUB1, BUB1B, C11orf24, C11orf71, C1QA, C1QB, C1QC, C1QTNF12, C1orf54, C21orf58, C2CD2L, C2orf69, C3, C3AR1, C9orf50, CA2, CA8, CAB39L, CACNA1D, CACNA1E, CACNA1F, CALCOCO1, CALD1, CALML4, CAMK1, CAMP, CAPG, CAPN13, CAPN5, CAPNS1, CAPRIN2, CARD10, CARD9, CARNMT1, CARNS1, CBLB, CBX3, CCDC152, CCDC34, CCDC60, CCDC80, CCDC85C, CCDC92, CCL2, CCL3L3, CCL4, CCL5, CCNA2, CCNB1, CCNB2, CCNE1, CCNE2, CCNF, CCR4, CCR5, CCR8, CCR9, CCRL2, CD151, CD22, CD248, CD28, CD34, CD36, CD4, CD40, CD40LG, CD44, CD59, CD6, CD63, CD68, CD69, CD83, CD9, CD96, CDC14A, CDC20, CDC25C, CDC42BPB, CDC42EP2, CDC42EP4, CDC6, CDCA3, CDCA8, CDH1, CDK1, CDKL1, CDKN2C, CDKN2D, CDR2, CDR2L, CELA2A, CEMIP, CENPA, CENPE, CENPF, CENPH, CENPK, CENPQ, CENPU, CENPW, CEP128, CEP152, CEP55, CFAP126, CFAP96, CFD, CFP, CHAC2, CHAF1A, CHEK2, CHMP4B, CHPT1, CHST7, CHTF18, CIB2, CILP, CIMIP4, CIP2A, CISD1, CISH, CIT, CKAP2, CKAP2L, CKB, CKS1B, CKS2, CLCN4, CLCN7, CLDN3, CLEC14A, CLEC7A, CLIC2, CLMN, CLNK, CLP1, CLSPN, CLTB, CLU, CMBL, CMKLR1, CNDP2, CNN1, CNOT12, COBL, COL11A1, COL15A1, COL17A1, COL2A1, COL5A3, COL7A1, COL8A1, CORIN, CORO1B, COTL1, COX6B2, COX8A, CRABP2, CRACD, CREB3L3, CRISP2, CRLF2, CRTAC1, CRY2, CRYBA1, CRYL1, CSF1R, CSRP1, CSTB, CTH, CTLA4, CTNNAL1, CTNND1, CTSC, CTSD, CTSF, CTSV, CTSZ, CTTN, CUEDC1, CUL4A, CX3CR1, CXCL16, CXCL2, CXCR3, CXCR6, CYB5A, CYB5R2, CYBA, CYFIP1, DAAM2, DAB2, DAPK1, DBF4B, DBNDD2, DBP, DCAF12, DCLRE1B, DCST2, DDAH2, DDB2, DDIAS, DEDD2, DENND2A, DENND5B, DEPDC1B, DHRS3, DHRS7, DIAPH3, DIPK1B, DKKL1, DLG5, DLGAP5, DMP1, DMTN, DMXL2, DNA2, DNAH1, DNAH2, DNAI2, DNAJB13, DNAJB2, DNASE2, DOC2A, DOCK3, DOK2, DOK3, DPF1, DPF3, DPM3, DPP7, DRAXIN, DRC10, DSCAML1, DSTN, DTL, DTX1, DUSP16, DUSP26, DUSP5, DUSP6, DYNLRB2, DYRK3, E2F7, E2F8, EBI3, ECM1, ECSCR, ECT2, EDNRB, EFHD2, EGLN3, EHBP1L1, EHD3, EIF4EBP1, EMILIN1, EMILIN2, EMP1, EMP3, ENDOD1, ENO3, EOMES, EPB41, EPB41L3, EPB41L4A, EPB42, EPHA2, EPHX1, EPN1, EPOP, EPOR, ERCC6L, ERFE, ERI2, ERMN, ESAM, ESCO2, ESM1, ESPL1, ESYT3, ETS1, EXO1, EXOG, EZH2, F11R, F2R, F2RL3, FABP1, FADS3, FADS6, FAIM2, FAM107B, FAM110A, FAM110B, FAM167B, FAM171A1, FAM177A1, FANCB, FANCD2, FANCI, FARP1, FASLG, FBXO30, FBXO45, FBXO9, FBXW4, FBXW5, FCER1G, FCGR1A, FCGRT, FCRL3, FCRL6, FECH, FEN1, FES, FGD2, FHDC1, FHL1, FIGNL1, FIS1, FKBP8, FLT1, FLVCR2, FOLR2, FOS, FOXM1, FOXO3, FOXO4, FOXP3, FRAT2, FRMD4A, FRMD6, FRRS1, FSCN1, FST, FTH1, FUT7, G6PD, GAA, GABARAPL1, GABARAPL2, GADD45G, GALK1, GANC, GAS2, GAS2L1, GATA1, GATA2, GATM, GBP2, GCGR, GCLM, GCNT4, GCSAM, GDPD2, GFI1, GFI1B, GGCT, GIMAP4, GINS2, GINS4, GIPC2, GIPR, GLB1L, GLIS2, GLRX5, GMNN, GMPR, GNA12, GNAO1, GNAS, GNE, GNG4, GOLGA7B, GP5, GP9, GPBAR1, GPC1, GPC2, GPD1L, GPR146, GPR15, GPR162, GPR174, GPR176, GPR180, GPR19, GPR55, GPR84, GPRC5B, GPRC5C, GPRIN1, GPRIN3, GRAP2, GRB10, GREB1, GRIN2D, GRK3, GRN, GSN, GTF2H3, GUCA1A, GUCY1A1, GYS1, GZMA, GZMB, GZMK, H2AJ, H3-5, HAGH, HASPIN, HAT1, HBG2, HBQ1, HCK, HDAC11, HDAC5, HDHD3, HEBP2, HELLS, HEMGN, HES1, HES2, HIVEP2, HJURP, HLTF, HMBS, HMCES, HMCN1, HMMR, HMOX1, HNF4A, HOMER1, HOPX, HPGD, HPSE, HR, HS1BP3, HSD3B7, HSF4, HSPA1L, HSPB1, HSPG2, HTR2A, HTRA1, ICAM1, ICAM4, ICAM5, ICOS, IER3, IER5L, IFI30, IFRD2, IGF2BP1, IGFALS, IGFBP6, IGFLR1, IGSF8, IKBKE, IKZF2, IKZF3, IL11RA, IL12RB1, IL17RC, IL17REL, IL18R1, IL1RN, IL38, IL5RA, IL7R, ILDR1, ILK, INHA, INO80C, INPP4B, IQGAP3, IQSEC2, IRAG1, IRAK1, IRF5, ISCA1, ITGA2B, ITGB2, ITGB3, ITGB4, ITGB5, JCAD, JCHAIN, JDP2, JMY, JOSD2, JUN, JUNB, JUP, KANK2, KAZALD1, KBTBD6, KBTBD8, KCNA3, KCNC3, KCNJ12, KCNK1, KCNK3, KCNK7, KCNMB1, KCNN3, KCNQ5, KCP, KCTD15, KCTD17, KDSR, KEL, KIF11, KIF12, KIF15, KIF18A, KIF18B, KIF20A, KIF20B, KIF22, KIF23, KIF2C, KIF4A, KIFC1, KIFC3, KIRREL2, KLF1, KLF10, KLF11, KLF12, KLRB1, KLRC1, KLRD1, KLRF1, KNSTRN, KNTC1, KPNA2, KRT17, KRT19, KRT72, L2HGDH, LAMA3, LAMA5, LAMB1, LAMP1, LAMP3, LAPTM4B, LAX1, LDLR, LFNG, LGALS1, LILRB5, LIMA1, LIN9, LINGO1, LINGO4, LMCD1, LMNA, LMNB1, LOC728392, LOXL2, LPAR6, LPCAT3, LRBA, LRFN1, LRFN4, LRIG1, LRP1, LRR1, LRRC25, LRRC32, LRRC8E, LRRN3, LTB4R, LTBR, LTC4S, LTF, LY6G6F, LY86, LYL1, MAD2L1, MAF1, MAFB, MAFF, MAL, MAMDC4, MAP1LC3A, MAP2K3, MAP3K11, MAP3K6, MAP4K5, MAP7D1, MAP9, MAPK11, MAPK12, MAPKAPK3, MAPRE3, MARCKSL1, MASTL, MBOAT2, MBOAT7, MCM10, MCM4, MCM6, MCOLN1, MCOLN2, MDK, MEFV, MELK, MERTK, METRNL, MFGE8, MICAL2, MICU1, MIDN, MIF4GD, MINDY4, MIOX, MIS18A, MIS18BP1, MKI67, MLLT3, MMP14, MMP19, MMS22L, MND1, MPHOSPH9, MPL, MPO, MPP1, MPZL1, MRAS, MS4A7, MSC, MSI1, MSR1, MSRB3, MTFR2, MTHFD2, MTMR1, MTSS1, MTURN, MVD, MVP, MXD4, MXI1, MYADM, MYBL2, MYH10, MYL6B, MYL9, MYLK3, MYO10, MYO1A, MYOF, MZB1, MZT1, NADK2, NAGLU, NAPEPLD, NAPSA, NATD1, NCAPG, NCAPG2, NCAPH, NCOA4, NCR1, NDC1, NDC80, NDRG1, NDRG2, NDUFA3, NEIL3, NEK2, NEU2, NFATC2, NFE2L3, NFIC, NFIX, NFKB2, NFKBIA, NFKBIE, NHLRC1, NIBAN2, NIBAN3, NINJ1, NIPAL1, NLRC3, NMB, NMUR1, NOL4L, NOS2, NOTCH3, NOX5, NPAS2, NPAT, NPRL3, NPTX1, NQO1, NR1H3, NR4A1, NR5A1, NRP2, NRXN2, NSL1, NT5DC3, NTSR2, NUCB2, NUF2, NUMBL, NUP160, NUP54, NUPR1, NUSAP1, OAZ1, OCSTAMP, ODAD1, OIP5, ORC1, OSBPL5, OSGIN1, P2RX1, P2RX5, P2RX7, PABPC1L2A, PACSIN3, PALD1, PALM3, PAMR1, PARPBP, PARVB, PAX8, PBK, PC, PCBP3, PCGF2, PCLAF, PCNA, PDCD1, PDE1B, PDE8A, PDGFA, PDGFRB, PDK1, PDXK, PEA15, PEAR1, PECAM1, PEG10, PEPD, PEX11G, PF4, PGAP6, PHETA2, PHLDB3, PHOSPHO1, PI16, PIF1, PILRA, PIP4K2A, PKD2L1, PKLR, PLA2G4D, PLA2R1, PLAGL2, PLAUR, PLBD2, PLD4, PLEK2, PLEKHA4, PLEKHB1, PLEKHF1, PLEKHH3, PLEKHO1, PLEKHO2, PLIN1, PLIN3, PLK1, PLK4, PLOD1, PLP2, PLPP7, PLTP, PLVAP, PLXNA1, PLXNB2, PLXNB3, PLXND1, PMCH, PNKP, PNP, PNPLA2, POLA1, POLE, POLQ, PORCN, POU6F1, PPA1, PPA2, PPDPF, PPIC, PPM1A, PPM1K, PPP1CB, PPP1R14A, PPP1R14C, PPP1R15A, PPP1R16B, PPP1R3C, PPP3CC, PRC1, PRDM14, PRDX2, PREB, PRELID3B, PRF1, PRIM1, PRIMPOL, PRKCD, PRKCG, PRKCH, PRKCI, PRKCQ, PRKD1, PRKG1, PRMT2IP, PROCR, PROS1, PRR11, PRR19, PRR22, PRR5, PRR5L, PRSS36, PRXL2A, PRXL2B, PSAT1, PTGDS, PTGS1, PTGS2, PTOV1, PTPA, PTPN14, PTPN6, PTPRB, PTPRF, PTPRG, PTPRN, PTTG1, PTX3, PWWP2B, PYCARD, PYCR1, PYGM, PYGO1, QPRT, QRICH2, R3HDM4, RAB11FIP5, RAB13, RAB19, RAB25, RAB39B, RAB3IL1, RABAC1, RACGAP1, RAD18, RAD23A, RAD51, RALGPS2, RAMP3, RANBP10, RAPH1, RARRES2, RASGRP1, RASGRP3, RASGRP4, RBM20, RBM38, RBP2, RBP4, RBPMS, RCBTB1, RCL1, RDM1, REEP1, REEP2, RELB, RELT, REPIN1, REPS2, RESF1, RETN, RFC4, RFK, RFWD3, RFX2, RGL1, RHAG, RHBDF1, RHBG, RHCG, RHNO1, RHOB, RHOBTB1, RHOG, RHOU, RIBC1, RIMKLB, RIN1, RIOK3, RIPOR3, RMDN3, RNASET2, RNF10, RNF11, RNF208, ROGDI, RORA, RORC, RPIA, RPS6KA6, RRAS, RRM1, RRM2, RTKN2, RTL8C, RTN2, RUMY1, RXFP4, RXRA, S100A1, S100A2, S100A4, S100A5, S1PR2, S1PR5, SAAL1, SACK1D, SAMD3, SAMHD1, SAXO1, SCAMP5, SCARF1, SCN4B, SDC3, SDC4, SDR9C7, SEC14L5, SEL1L3, SELENOK, SEMA4C, SEMA6B, SERPINA3, SERPINE1, SESN2, SESN3, SESTD1, SETDB2, SFMBT2, SFN, SFRP5, SGK1, SH2B2, SH2D1A, SH3BGRL2, SH3BP2, SH3BP4, SH3BP5, SH3GLB2, SHCBP1, SHFL, SIGLEC1, SIRPA, SKA1, SKA2, SKA3, SKAP1, SKP1, SLAMF1, SLAMF9, SLC10A6, SLC12A7, SLC13A4, SLC14A1, SLC15A3, SLC16A11, SLC16A3, SLC16A5, SLC18A3, SLC22A23, SLC24A3, SLC25A19, SLC25A21, SLC25A39, SLC26A8, SLC2A6, SLC31A2, SLC35D1, SLC37A2, SLC37A3, SLC38A4, SLC38A5, SLC39A10, SLC39A13, SLC39A14, SLC39A2, SLC41A2, SLC45A3, SLC46A2, SLC4A1, SLC4A10, SLC4A7, SLC4A8, SLC52A3, SLC6A4, SLC6A8, SLC7A5, SLC7A6, SLC7A7, SLC7A8, SLFN11, SLFN14, SMARCA1, SMC2, SMC4, SMCHD1, SMCO3, SMOX, SMTN, SNAI1, SNAI3, SNTA1, SNTB1, SNX15, SNX30, SOCS2, SOD3, SORBS1, SORBS3, SOX15, SPAG1, SPAG5, SPARC, SPATA13, SPC24, SPC25, SPDL1, SPHK1, SPI1, SPIC, SPP1, SPRY2, SPRY4, SPTA1, SPTB, SPTBN4, SPX, SRC, SREBF2, SRGAP1, SRGAP2, SRPK3, ST6GALNAC6, STARD10, STARD6, STARD8, STAT4, STEAP2, STEAP3, STIL, STOM, STOML3, STRADB, STX2, SULF2, SULT1B1, SULT4A1, SUV39H2, SUZ12, SYNGR2, SYNGR3, SYNPO2, SYT11, SYTL2, TAF4B, TAL1, TAX1BP3, TBC1D17, TBC1D2, TBC1D4, TBC1D8, TBC1D9, TBCEL, TBX21, TCEA2, TCF23, TCIRG1, TCN2, TENT5C, TESPA1, TFEB, TG, TGFB1I1, TGFBR3, TGM2, THBS1, THBS2, THEMIS, TICRR, TIFAB, TIGD3, TIGIT, TIMP1, TIMP2, TJP1, TKT, TLK1, TLR3, TM4SF18, TM4SF19, TMBIM1, TMCC2, TMEM106A, TMEM119, TMEM140, TMEM145, TMEM14C, TMEM184A, TMEM231, TMEM51, TMEM52, TMEM63B, TMEM86A, TMEM86B, TMEM91, TMPO, TNFAIP2, TNFAIP3, TNFRSF1B, TNFRSF8, TNFRSF9, TNFSF12, TNFSF13, TNFSF9, TNIP1, TNNI1, TNNT3, TOGARAM2, TOP2A, TOPBP1, TOR4A, TP53INP2, TP73, TPPP3, TPRA1, TPX2, TRAF5, TRAT1, TREML1, TREX1, TRIB2, TRIM10, TRIM46, TRIM47, TRIM58, TRIM65, TRIP10, TRIP13, TRIP6, TRPM2, TSPAN17, TSPAN18, TSPAN33, TSPAN7, TSPO, TSSK3, TTC21B, TTLL1, TTYH2, TUBA4A, TUBB1, TUBB6, TXK, UAP1L1, UBAC1, UBALD1, UBD, UBE2B, UBE2C, UBE2O, UBTD1, UBXN6, UCP2, UHRF1, ULK1, UNC93A, UPB1, UROD, UROS, USHBP1, USP13, USP15, USP50, VASH1, VCAM1, VCL, VDAC3, VKORC1, VNN1, VPS28, VRK1, VSIG10, VWA2, VWF, WBP2, WDHD1, WDR54, WDR76, WIPI2, WNK4, WNT4, XIRP1, XPNPEP2, XPO7, YOD1, YPEL3, ZBTB16, ZBTB32, ZBTB47, ZC3H6, ZCCHC14, ZCCHC24, ZFHX3, ZFPM1, ZMYND15, ZNF219, ZNF280B, ZNF280C, ZNF365, ZNF385A, ZNF385C, ZNF580, ZNF771, ZNF821, ZNF831, ZP3, ZYX
Column: 41598_2018_33627_MOESM3_ESM.xlsx-Sheet1-Symbol
Caption: Dataset 3

Genes (1542): A2M, A4GALT, AANAT, AASS, ABCA3, ABCA6, ABCC3, ABCG1, ABHD12, ABHD12B, ABI3, ABO, ACBD7, ACE, ACER3, ACO1, ACP2, ACP4, ACRBP, ACSL5, ACSL6, ACVR1, ACVR1B, ACVR2B, ACVRL1, ADAM15, ADAM17, ADAMTS2, ADAMTS6, ADAMTSL4, ADAP1, ADAP2, ADCY9, ADCYAP1R1, ADD2, ADGRE5, ADGRG5, ADISSP, ADORA2A, ADORA3, ADRB2, ADRB3, ADTRP, AFAP1L1, AGMAT, AGO4, AGPAT4, AGTRAP, AHCY, AHNAK, AHSP, AIF1, AIG1, AK1, AKR7A2, ALAS1, ALCAM, ALDH1A1, ALDH2, ALDH3B1, ALDH4A1, ALDOA, ALDOC, ALOX15, ALOX5, ALOX5AP, ALPK2, AMIGO1, AMIGO2, AMPH, ANKRD2, ANKRD22, ANKRD29, ANKRD33, ANKRD35, ANKRD50, ANKRD9, ANO10, ANXA1, ANXA2, ANXA3, ANXA4, ANXA5, AOAH, AOC3, AP2A1, APLP1, APLP2, APOBR, APOL2, APOM, AQP1, AQP3, AQP9, ARG2, ARHGAP18, ARHGAP21, ARHGAP22, ARHGAP24, ARHGAP28, ARHGAP5, ARHGAP6, ARHGEF10L, ARHGEF11, ARHGEF3, ARHGEF40, ARID3A, ARL11, ARMC2, ARPC5L, ARSA, AS3MT, ASAH1, ASCL2, ASF1B, ASGR2, ASPH, ASRGL1, ATF3, ATG3, ATG7, ATP11A, ATP13A3, ATP1A1, ATP6AP1, ATP6V0A1, ATP6V0A4, ATP6V0C, ATP6V0D1, ATP6V1A, ATP6V1B2, ATP7A, ATP7B, ATP8B2, AURKB, AVPI1, B3GALT2, B3GALT5, B3GNT3, B3GNT6, B3GNT7, BACH1, BAG3, BATF, BATF2, BATF3, BBS10, BCAS1, BCL2A1, BCL2L1, BCL3, BCL6, BHLHA15, BICDL1, BLNK, BLVRA, BLVRB, BMPR2, BNIP2, BNIP3L, BRI3, BSPRY, BTD, BTG3, BTLA, C1QA, C1QB, C1QC, C1QTNF6, C1RL, C1orf115, C1orf54, C2, C2CD2L, C2orf76, C3, C3AR1, C6orf141, C9orf152, C9orf72, CAB39L, CACNA1F, CADM1, CADPS2, CALCRL, CALD1, CALHM6, CALML4, CAMK1, CAPG, CAPN2, CAPRIN2, CARD10, CARD11, CARD14, CARD9, CARMIL2, CAVIN3, CBLB, CCDC102A, CCDC14, CCDC152, CCDC166, CCDC3, CCDC34, CCDC68, CCDC73, CCDC88A, CCL19, CCL3L3, CCL5, CCPG1, CCR1, CCR4, CCR8, CCRL2, CD14, CD163, CD19, CD1B, CD2, CD200, CD244, CD247, CD27, CD28, CD300A, CD302, CD33, CD3D, CD3E, CD3G, CD40, CD40LG, CD44, CD5, CD55, CD58, CD59, CD6, CD63, CD68, CD70, CD72, CD79A, CD79B, CD83, CD86, CD8A, CD9, CD96, CDA, CDC42BPB, CDC42EP2, CDC42EP4, CDCA7, CDH1, CDKN2C, CDR2L, CEBPE, CEP68, CERS4, CFAP126, CFAP69, CFB, CFD, CFI, CFP, CHCHD10, CHD3, CHI3L1, CHIC1, CHP1, CHPT1, CHRNA10, CHST11, CHST7, CIMIP5, CISD1, CIT, CKAP2L, CKB, CLBA1, CLCN5, CLCN7, CLDN12, CLEC12A, CLEC1B, CLEC7A, CLIC2, CLIC4, CLIP2, CLNK, CMBL, CMKLR1, CNDP2, CNGA1, CNRIP1, CNTLN, COL5A3, COLGALT1, COP1, CORO1B, COXFA4L3, CPAMD8, CPEB4, CPED1, CPM, CPOX, CPT1C, CR2, CREBL2, CREG1, CRLS1, CRTAP, CRY2, CRYBG3, CRYL1, CRYZ, CSF1R, CSF2RA, CSF2RB, CSF3R, CSRP1, CST7, CTBP2, CTIF, CTNNA1, CTNNAL1, CTNND1, CTSA, CTSB, CTSC, CTSD, CTSF, CTSH, CTSO, CTSS, CTSZ, CTTNBP2NL, CUEDC1, CX3CR1, CXADR, CXCL16, CXCL2, CXCR3, CXCR5, CXCR6, CXXC5, CYB561, CYB5R2, CYBA, CYBB, CYFIP1, CYP27A1, CYRIA, CYSLTR2, CYTH4, DAGLB, DAPK1, DBNDD2, DCBLD1, DCST2, DCSTAMP, DDB2, DENND11, DENND2A, DENND5B, DEPDC1B, DERL3, DGKA, DHRS7, DLC1, DMWD, DMXL2, DNAAF4, DNAJB13, DNASE1L1, DNASE2, DNM2, DOC2A, DOCK1, DOCK4, DOCK7, DOK2, DOK3, DPEP3, DPP7, DPY19L1, DPYD, DPYSL2, DRC10, DSE, DTX3, DTX4, DUOX2, DUSP1, DUSP16, DUSP26, DUSP3, DUSP5, DUSP6, DYRK3, DYSF, DZIP3, EAF2, EBF1, EBI3, ECE1, ECM1, ECM2, EDNRB, EFHD2, EFNB1, EGR2, EGR3, EHBP1L1, EHD4, EIF4E3, EIF4EBP1, EMC9, EMILIN1, EMILIN2, EML5, EMP1, ENO3, ENPP5, EOMES, EPB41L3, EPB42, EPHX1, EPHX3, EPHX4, ERO1A, ESM1, ETHE1, ETS1, ETV5, EVA1C, EVI5, EXTL2, F11R, F13A1, F2RL3, F5, FAAP100, FADS6, FAH, FAIM, FAIM2, FAM114A1, FAM135A, FAM161A, FAM177A1, FAM20A, FAM20C, FAM219A, FAM241B, FAM89A, FAR2, FBP1, FBXL5, FBXW5, FCER1G, FCGR1A, FCMR, FCN1, FCRL1, FCRL3, FCRLA, FER, FES, FFAR2, FGD2, FGD4, FGD6, FGF9, FGL2, FGR, FHL3, FILIP1, FKBP15, FKBP9, FLNA, FLOT2, FLT4, FLVCR2, FNDC3B, FOS, FOSL2, FOXP3, FRMD6, FRY, FST, FTH1, FTL, FURIN, FUT4, FZD2, FZD4, G6PD, GAA, GAB1, GAB2, GAB3, GABRD, GAL3ST4, GALC, GALK1, GALM, GALNTL5, GANC, GAS2, GAS2L1, GAS7, GATA1, GATA3, GATM, GBA1, GBP2, GCH1, GCSAM, GDA, GDE1, GDPD1, GFI1, GFI1B, GGT5, GIMAP1, GIMAP1-GIMAP5, GIMAP4, GIMAP7, GJA10, GJB2, GK, GK5, GLB1, GLB1L, GLIPR2, GLP1R, GLS2, GLUL, GM2A, GMPR, GNA11, GNA15, GNAO1, GNAQ, GNB4, GNG7, GNS, GOLGA7B, GOLIM4, GOLM1, GP5, GP9, GPAT3, GPATCH3, GPBAR1, GPC1, GPC2, GPD2, GPHN, GPM6A, GPR108, GPR137B, GPR143, GPR146, GPR15, GPR158, GPR171, GPR174, GPR84, GPRIN3, GPT2, GPX4, GPX7, GRB10, GREB1, GRHL1, GRIA3, GRK3, GRN, GSAP, GSDME, GSN, GSTO1, GYS1, GZMK, HAAO, HABP4, HACD2, HCK, HCST, HDAC11, HDAC5, HDAC9, HDGFL3, HEBP1, HERPUD1, HES1, HES2, HGF, HIP1, HK2, HLA-DMB, HLA-DOA, HLA-DOB, HLA-DQA1, HLA-DQB1, HLA-DRA, HLTF, HLX, HMCES, HMOX1, HNMT, HOMER1, HOPX, HP, HPCAL1, HS6ST1, HSD3B7, HSF4, HSPA12B, HSPG2, HTRA1, HVCN1, HYAL2, ICAM1, ICAM5, ICOS, ID1, ID3, IDH1, IER3, IER3IP1, IER5L, IFNGR1, IFNGR2, IGBP1, IGF1R, IGF2R, IGFALS, IGSF6, IGSF8, IKZF3, IL10, IL10RA, IL12B, IL12RB1, IL13RA1, IL15, IL17RB, IL17RC, IL17REL, IL1R1, IL1RN, IL20RA, IL27, IL5RA, IL7R, ILDR1, IMPDH1, INHA, INPP1, INSR, IPMK, IQSEC2, IRAG1, IRAK2, IRAK3, IRF1, IRF5, IRF8, ITCH, ITGA2B, ITGAD, ITGAL, ITGAM, ITGB1, ITGB2, ITGB4, ITK, ITPKA, ITPRIPL1, ITSN1, JARID2, JCHAIN, JDP2, JUN, JUNB, KANK1, KANK2, KAT2B, KAZALD1, KBTBD6, KCNE3, KCNH6, KCNJ2, KCNMB1, KCNMB4, KCP, KCTD17, KCTD19, KDELR1, KDELR3, KEL, KHK, KIAA0930, KIF12, KIF1C, KIF20B, KIFC3, KIR2DL4, KIRREL2, KLF10, KLF12, KLF4, KLF9, KLHDC8A, KLHL14, KLHL5, KLHL8, KLRB1, KLRC1, KLRD1, KLRF1, KLRG2, KREMEN1, KYNU, LACC1, LACTB, LAMA3, LAMA5, LAMP1, LAMP2, LAMP3, LAMTOR1, LAMTOR2, LAPTM4B, LARGE1, LAT2, LAX1, LAYN, LBH, LCK, LDHA, LDLR, LDLRAD3, LFNG, LGALS1, LGALS12, LGALS3BP, LGMN, LHFPL4, LILRB5, LIMS1, LINGO1, LIPA, LIPM, LITAF, LMCD1, LMNA, LNX2, LOC728392, LONRF2, LONRF3, LPAR1, LPCAT2, LPCAT3, LPIN3, LPL, LRFN1, LRIG1, LRP1, LRP12, LRP6, LRRC20, LRRC25, LRRC36, LRRC8E, LRRN3, LSM3, LTB4R, LTBR, LUZP1, LY6E, LY86, LY96, LYL1, LYN, LYPD3, LYSMD1, LYSMD2, LYZ, MAB21L1, MAEA, MAFB, MAFG, MAN2B1, MANSC1, MAOA, MAP3K11, MAP3K6, MAP3K8, MAP7D1, MAP9, MAPK11, MAPK12, MAPK7, MAPKAPK3, MARVELD1, MAST2, MAST4, MBNL2, MBOAT7, MCEMP1, MCOLN1, MCOLN2, MCU, MEFV, MEIS1, MERTK, MET, METRNL, MFAP3, MFGE8, MGME1, MGST1, MICU1, MID1IP1, MILR1, MINDY1, MINDY4, MITF, MLLT3, MLLT6, MMP14, MMP19, MMP25, MMP28, MMRN1, MOB1B, MOCOS, MPP1, MPV17L, MPZL1, MR1, MRAS, MREG, MS4A1, MS4A14, MS4A7, MSR1, MSRB2, MSRB3, MST1R, MTCH1, MTMR1, MTSS1, MVP, MXI1, MYADM, MYO10, MYO16, MYO1F, MYOF, MZB1, NACC2, NADK, NAGA, NAGK, NAGLU, NAIP, NAPRT, NAPSA, NCALD, NCF2, NCF4, NCMAP, NCOR2, NCR1, NCR3, NDRG1, NDST1, NEB, NEK6, NEU1, NEU2, NFAM1, NFE2, NFE2L2, NFE2L3, NFIA, NFIC, NFIL3, NFKB2, NFKBIE, NHLRC1, NHSL2, NIBAN2, NIBAN3, NINJ1, NIPAL1, NLRC3, NLRC4, NLRP1, NLRP3, NLRX1, NOD1, NOD2, NOL4L, NOTCH1, NOTCH2, NOTCH3, NPAS2, NPC2, NPHP1, NQO1, NR1H3, NR4A1, NREP, NRG1, NRN1, NRP1, NRP2, NRXN2, NSG1, NT5DC1, NTNG2, NUDT17, NUDT6, NUDT7, NUMB, NUMBL, NUPR1, OCIAD2, OCLN, OCRL, OCSTAMP, ODAD3, OGFRL1, OLR1, OPTN, OR11A1, OSBPL10, OSBPL8, OSCAR, OSGIN1, P2RX1, P2RX4, P2RX5, P2RY1, P2RY10, P2RY13, P2RY2, P4HA1, P4HB, PABPC1L2A, PACSIN1, PADI3, PADI4, PAM, PAPSS2, PAQR4, PAQR8, PARP3, PARVB, PAX5, PAX8, PBX4, PCDH9, PCED1B, PCGF2, PCYT1B, PDCD1, PDE1B, PDE2A, PDE7A, PDE8A, PDGFB, PDIA5, PDXK, PDZK1IP1, PDZRN3, PEAK3, PECAM1, PEPD, PF4, PFKFB1, PFKFB4, PGAM1, PGAP6, PGD, PGK1, PGM2, PGS1, PHC1, PHLDB3, PHOSPHO1, PIF1, PIK3CB, PIK3CG, PILRA, PIMREG, PIR, PKM, PLA2G4A, PLA2R1, PLAGL2, PLAU, PLAUR, PLBD1, PLBD2, PLCB3, PLCL1, PLD1, PLEK, PLEK2, PLEKHB1, PLEKHD1, PLEKHG3, PLEKHH3, PLEKHO1, PLEKHO2, PLIN3, PLOD1, PLP2, PLTP, PLVAP, PLXDC2, PLXNA1, PLXNA4, PLXNB2, PLXNC1, PLXND1, PMEPA1, PNP, PNPLA1, PNPLA6, PODNL1, POLM, POU2AF1, POU6F1, PPA2, PPARG, PPL, PPM1K, PPP1R16B, PPP1R26, PPP1R3B, PPP2R2C, PPP3CC, PPT2, PRAM1, PRDM1, PREB, PRF1, PRKCD, PRKCI, PRKCQ, PRKD2, PROCR, PROS1, PRSS50, PSAP, PSTPIP2, PTAFR, PTGIR, PTGS1, PTGS2, PTK2B, PTPN12, PTPN13, PTPN6, PTPRB, PTPRCAP, PTPRF, PTPRG, PTPRO, PTPRR, PTTG1, PVRIG, PWWP2B, PXDC1, PXN, PYCARD, PYGL, PYGO1, QPRT, RAB11FIP1, RAB11FIP5, RAB13, RAB20, RAB31, RAB32, RAB39B, RAB3D, RAB3IL1, RAB7B, RACGAP1, RAD9B, RALGPS2, RAMP2, RAMP3, RANGRF, RAP1B, RAPGEFL1, RAPH1, RASA4, RASAL3, RASD2, RASGRP1, RASGRP3, RASGRP4, RASSF4, RASSF6, RBM47, RBPMS, RCCD1, RCE1, REEP3, RELT, RESF1, RET, RETN, RFX2, RHBDF1, RHCG, RHOB, RHOG, RHOQ, RHOU, RIDA, RIN1, RIPOR3, RNASE10, RNASE4, RNASET2, RNF112, RNF144B, RORA, RORC, RP2, RRAS, RRAS2, RSPO1, RTN2, RUMY1, RXRA, RYR1, S100A11, S100A12, S100A13, S100A2, S100A4, S100A5, S100A8, S100A9, S1PR1, S1PR5, SAMD3, SAMD4A, SAXO1, SBF2, SCAMP1, SCAMP5, SCARB1, SCARB2, SCARF1, SCIMP, SCIN, SCML4, SCPEP1, SDC3, SDC4, SDCBP, SDK1, SEC14L3, SEL1L3, SELENON, SEMA3C, SEMA6C, SERINC2, SERPINE1, SERPINE2, SESN2, SESTD1, SETD9, SFN, SFRP5, SGK1, SGMS2, SGPP1, SGSM1, SH2D1A, SH2D1B, SH2D2A, SH3BGRL, SH3BP2, SH3BP4, SH3BP5, SH3D19, SH3GL2, SH3GLB1, SH3PXD2B, SH3RF1, SHANK3, SHFL, SHISA5, SHROOM4, SHTN1, SIDT1, SIGLEC10, SIGLEC14, SIGLEC5, SIGLEC8, SIPA1L2, SIRPA, SIT1, SKA2, SKAP1, SKAP2, SLAMF1, SLAMF8, SLC10A6, SLC11A1, SLC12A7, SLC13A3, SLC13A4, SLC13A5, SLC15A3, SLC16A3, SLC16A5, SLC16A6, SLC16A7, SLC16A9, SLC23A1, SLC24A3, SLC25A19, SLC25A24, SLC26A6, SLC2A6, SLC2A9, SLC31A1, SLC31A2, SLC35F6, SLC36A1, SLC37A2, SLC38A4, SLC38A6, SLC38A7, SLC39A1, SLC39A13, SLC39A2, SLC39A8, SLC41A2, SLC44A1, SLC46A2, SLC46A3, SLC49A4, SLC4A1, SLC4A10, SLC52A3, SLC66A2, SLC6A4, SLC6A6, SLC7A6, SLC7A7, SLC7A8, SLC8A1, SLC8B1, SLC9A7, SLCO4A1, SLCO4C1, SLFN11, SMAD1, SMAD7, SMS, SMURF1, SNTA1, SNX10, SNX15, SNX18, SNX24, SNX30, SNX33, SNX7, SNX9, SOAT1, SOCS2, SOD2, SORBS3, SORT1, SPAG1, SPART, SPATA13, SPATA6, SPDEF, SPHK1, SPI1, SPIB, SPMIP7, SPOCK2, SPRED1, SPRY1, SPRY2, SPSB1, SPSB2, SPTB, SPTLC2, SPTSSA, SPX, SQOR, SRD5A3, SRGAP2, SRGN, SRM, SRSF12, SSH3, SSPN, ST6GAL1, ST6GALNAC6, ST8SIA5, STAG3, STAMBPL1, STARD5, STARD8, STAT4, STEAP3, STK3, STOM, STRBP, STX11, STX2, STX3, STXBP1, SUCNR1, SULF2, SULT4A1, SUMF1, SUSD1, SUSD2, SV2A, SYCP3, SYNGR2, SYT17, SYT5, TAF4B, TAL1, TALDO1, TAMM41, TARS1, TBC1D12, TBC1D2, TBC1D2B, TBC1D8, TBC1D9, TBX21, TBXA2R, TBXAS1, TCF4, TCIRG1, TCN2, TCTN2, TENT5B, TESPA1, TEX2, TFEB, TFEC, TG, TGFBI, TGFBR3, THBD, THEMIS, THEMIS2, THRB, TIGIT, TIMP1, TIMP2, TIPE3, TIRAP, TKT, TLE5, TLN1, TLR2, TLR4, TM4SF19, TM6SF2, TMBIM1, TMC1, TMCC2, TMCO4, TMEM106A, TMEM106C, TMEM132A, TMEM144, TMEM145, TMEM150B, TMEM151A, TMEM163, TMEM184B, TMEM204, TMEM232, TMEM51, TMEM53, TMEM63B, TMEM86A, TMTC2, TNFAIP2, TNFAIP3, TNFRSF12A, TNFRSF1A, TNFRSF1B, TNFRSF25, TNFRSF8, TNFRSF9, TNFSF12, TNFSF13, TNFSF15, TNFSF9, TNIP1, TNIP2, TNIP3, TNR, TNS3, TOX, TP53INP2, TP73, TPCN2, TPM4, TPP1, TPPP3, TPX2, TRAF3IP2, TRAF4, TRAFD1, TRAT1, TREM1, TREM2, TREML1, TRIB2, TRIM2, TRIM47, TRIM65, TRIM7, TRIP10, TRMT9B, TRPC6, TRPM2, TRPM6, TRUB1, TSPAN2, TSPAN33, TSPAN7, TSPO, TSPYL4, TTC21B, TTLL1, TTLL7, TTYH2, TTYH3, TUBB4A, TUBB6, TXK, TXNDC16, TYROBP, UBD, UBTD1, UBXN10, UBXN8, UCP2, UNC13B, UPB1, UPP1, USHBP1, USP4, USP53, VASH1, VAV2, VCAM1, VCAN, VDAC1, VDR, VIM, VLDLR, VNN1, VSIG10, VSIR, VWA3B, VWF, WBP2, WDFY3, WDSUB1, WFS1, WIPF3, WIPI1, WLS, WNK4, WSCD1, WWC2, WWC3, WWP1, WWTR1, XCL1, XDH, XIRP1, XKRX, XPNPEP2, YIPF4, YJEFN3, YPEL1, ZAP70, ZBTB32, ZBTB47, ZBTB7B, ZC3H12C, ZC3H6, ZCCHC14, ZDHHC20, ZFHX3, ZFP3, ZFP37, ZFYVE21, ZFYVE9, ZMYND15, ZNF114, ZNF205, ZNF346, ZNF385A, ZNF385C, ZNF502, ZNF608, ZNF641, ZNF672, ZNF697, ZNF710, ZNF713, ZNF768, ZNF831, ZNF879, ZSCAN31
Column: 41598_2018_33627_MOESM7_ESM.xlsx-Sheet1-Symbol
Caption: Dataset 7

Genes (589): ABCA1, ABCB1, ABCG1, ABTB1, ABTB3, ACTA2, ACTN1, ACVR1B, ADAM33, ADAM8, ADAMTSL4, ADIRF, ADRB3, AGBL3, AGMAT, AK7, AKAP4, ALOX5, AMPH, ANKRD22, ANKRD33, ANKRD37, ANKRD55, ANKRD6, AOC2, AP5B1, APLP1, APOA4, APOBEC3A, APOC3, APOF, ARG2, ARHGEF4, ARL11, ARL4A, ARMC12, ASB2, ASGR2, ATF3, ATG16L2, ATP6V0A4, ATP8B4, ATP9A, B3GNT7, BATF2, BATF3, BCL2L14, BMF, BNC2, BNIP3, BPI, BRAF, BRPF3, BTG1, C1QA, C1QB, C1QC, C1QTNF9B, C1orf115, C2, C3AR1, C5AR1, C5AR2, CA12, CACNA2D1, CALHM6, CATIP, CBLB, CBX7, CC2D2A, CCDC17, CCKAR, CCL24, CCL5, CCL8, CCM2L, CCND3, CCNL2, CCR1, CCR6, CCR7, CD109, CD244, CD274, CD44, CD69, CD96, CDC42EP1, CDC42EP3, CDH17, CDKN1A, CDT1, CELF3, CEP170B, CEP68, CERS1, CFAP96, CFI, CHML, CHPF2, CIBAR2, CITED2, CKB, CLEC4A, CLEC4D, CLEC4E, CLEC5A, CLEC7A, CMPK2, CNOT11, CNR2, COA1, COL5A3, COL9A2, CPA5, CPB2, CPNE2, CR2, CREBRF, CREG2, CRIM1, CRISP2, CRISPLD2, CRTAM, CSF1, CSGALNACT1, CST3, CUBN, CXCL10, CXCL8, CXCR2, CXCR4, CXCR6, CYB561, CYP4F2, DAAM2, DAGLA, DCBLD1, DCSTAMP, DDIT4, DEDD2, DENND2C, DGKG, DHX34, DHX58, DIRAS3, DKKL1, DLC1, DLEC1, DNAH17, DNAI4, DNAJC6, DOCK5, DPY19L3, DPYS, DRC2, DTL, DUSP1, DUSP16, DUSP2, E2F3, EBI3, EDN1, EFHB, EFNB2, EGR2, EGR3, EIF4G3, ELAPOR1, EMB, ENKUR, ENO3, ERF, ERGIC1, ERICH5, EYA3, F3, FABP1, FABP7, FAM20C, FAM3B, FBXO10, FBXO40, FCN1, FGD3, FGF9, FGFRL1, FHL3, FILIP1L, FKBP5, FLACC1, FLT3, FNIP2, FNTB, FOS, FOSB, FOSL2, FOXS1, FRAT2, FRY, FUCA2, FZD7, FZD9, GAB2, GADD45A, GADD45G, GAREM2, GARIN4, GBP1, GBP2, GBP5, GBP6, GCAT, GCSAM, GLIPR1, GLT1D1, GLUL, GNAT2, GPAM, GPAT3, GPR34, GPR4, GPRIN3, GRAMD1B, H2AC1, H2AC21, HAL, HCAR3, HEPACAM2, HIC1, HIP1R, HLA-DOB, HOXC9, HRH1, HRH2, HTR1B, HTR7, HUNK, HYAL2, ICAM1, ICAM3, ID1, IFI44, IFI44L, IFI6, IFNW1, IFRD1, IFT81, IGSF10, IGSF9, IL17RE, IL17REL, IL18R1, IL18RAP, IL1R2, IL1RAP, IL20RA, IL7R, INHA, IQGAP3, IRS2, ISG15, ITPKC, ITPRIPL2, JAM3, JAZF1, KANK2, KANSL1L, KBTBD6, KBTBD7, KCNC4, KCND1, KCNJ2, KCNS1, KCTD6, KHK, KIAA0513, KIAA1755, KIAA2012, KIR2DL4, KIRREL2, KLF15, KLF4, KLF5, KLF6, KLHL13, KLHL29, KLHL8, KLRB1, KLRC1, KLRD1, KRT20, LBP, LDLRAD4, LGALS3, LGR6, LIF, LIN54, LIPM, LONRF3, LRRC32, LSMEM1, LSR, LY6G6C, LYPD3, MAFA, MAFG, MAFK, MAK, MAL, MAMDC2, MAPK11, MAPK13, MAPK14, MCM10, MCMDC2, MED12L, MEI1, MEIS3, MGAM, MIER3, MLXIP, MMP14, MN1, MOGAT1, MTTP, MUC15, MX2, MYADM, MYLIP, MYO7B, MYOF, MYRF, NAPRT, NCLN, NCR1, NFAM1, NFE2, NFIL3, NHERF4, NIN, NIPAL2, NIPAL4, NLRP12, NR1H3, NR2E1, NR4A1, NR4A3, NRG1, NUCB2, NUDT4, NUPR1, NWD1, OAS1, OAS2, OBSL1, OGFRL1, OLFM4, OR52W1, OR56B4, ORC1, ORM1, OSBPL11, OXER1, P2RY12, P4HA1, P4HA2, PADI3, PALM3, PAMR1, PANK1, PCLAF, PDE2A, PDE7B, PDK1, PDZD2, PER1, PFKFB1, PFKFB3, PGCKA1, PGLYRP2, PGM5, PHACTR1, PHF1, PIGB, PIGR, PILRA, PIP5K1B, PKD2, PLA1A, PLA2G4F, PLAUR, PLCB1, PLEKHF1, PLEKHH1, PLIN1, PLK3, PLXNA2, PNRC1, PODXL2, POLR3GL, PP2D1, PPARG, PPM1M, PPP1R16A, PPP2R2C, PRDM1, PRF1, PRICKLE1, PRKCG, PRR7, PRSS8, PTAFR, PTGER2, PTGER4, PTPN5, PTPRE, PTPRO, PTPRR, PTX3, PXK, RAB20, RABGEF1, RAMP2, RASA2, RBP2, RBPJ, RECK, REL, RELL1, RETREG1, RGS16, RHBDD2, RHOB, RLF, RNF130, RNF145, RNF149, ROPN1L, RORB, RPH3AL, RPS15A, RPS4Y2, RRAGD, RSAD2, RSPH1, RTP4, RUBCNL, RUFY4, RYK, S1PR1, S1PR4, S1PR5, SAMD3, SAMSN1, SAXO1, SCIMP, SCIN, SCML4, SCUBE3, SDC3, SERPIND1, SESN1, SH2D1A, SH3GL1, SHE, SHOC1, SIGLEC1, SIPA1, SIRT1, SLAMF1, SLAMF8, SLC10A1, SLC11A1, SLC12A8, SLC16A3, SLC16A9, SLC18B1, SLC1A1, SLC1A5, SLC22A1, SLC22A13, SLC22A14, SLC25A29, SLC26A11, SLC26A8, SLC2A1, SLC2A3, SLC30A1, SLC4A11, SLC4A3, SLC4A8, SLC7A8, SLCO2B1, SLCO3A1, SLIT1, SMAD7, SMAP2, SMIM3, SMPDL3B, SMTNL2, SNN, SPATA6, SPATA6L, SPATS2L, SPECC1, SPEF2, SPIC, SPIDR, SPMIP2, SPRY1, SPRY2, SRPK2, SSH2, SSX2IP, ST6GALNAC5, ST8SIA4, STAB1, STK17B, STK32C, STOML3, STOX1, STX3, STXBP1, SULT1C2, SVOPL, SYN2, SYTL2, TAF4B, TCAF2, TCF19, TCF7L1, TENM1, TIAM1, TIMP4, TIRAP, TLR9, TM6SF2, TMEM132A, TMEM185B, TMEM229B, TMEM243, TMEM35A, TMPRSS3, TNFRSF6B, TNFRSF9, TNIP3, TNK1, TNR, TNS1, TNS2, TRANK1, TRIB1, TRIM47, TRIM72, TRMT9B, TRPC5, TRPM2, TRPM6, TSC22D2, TSC22D3, TXLNB, TXNIP, TXNRD3, TYRO3, UAP1, UBA7, UBE2H, UNC5A, UPB1, USP26, VAMP2, VAT1L, VEGFA, VLDLR, VNN2, VPS37D, VSTM2L, VWA2, WHRN, XCR1, XKR8, XPO6, YBX2, YPEL2, ZAN, ZBP1, ZDHHC7, ZP2
Column: 41598_2018_33627_MOESM2_ESM.xlsx-Sheet1-Symbol
Caption: Dataset 2

Genes (321): A2M, ABCA3, ABCC3, ACER3, ACP2, ACTA2, ADCY6, ADGRG6, ADTRP, AGMAT, AKR7A2, ALDH3B1, ALDOC, ALOX12, ALPK2, ANKRD22, ANKRD35, ANO10, ANXA3, AOAH, AOC3, AP1M2, AQP1, AQP11, AQP3, ATF3, ATP11A, ATP1A1, BATF2, BGN, BNIP3L, BTG3, C1QA, C1QB, C1QC, C1orf54, C2, C3, CACNA1E, CALD1, CAMK1, CARD10, CAVIN2, CCL3L3, CCRL2, CD300A, CD59, CD68, CD83, CD96, CDC42BPB, CDC42EP4, CDH1, CFAP126, CFAP69, CFP, CLMN, CLNK, CLU, CMBL, CNKSR3, CRYBA1, CSF1, CTLA4, CTNNA1, CTNNAL1, CTNND1, CTSC, CTSZ, CTTNBP2, CXCL16, CXCR3, CXCR6, CYRIA, DAPK1, DCSTAMP, DHRS7, DMXL2, DNAJB13, DNAJC6, DNASE1L1, DOC2A, DSTN, DUSP5, DYNLT1, DYRK3, EBI3, ECE1, ECM1, ENO3, ENPP5, ESM1, F11R, FAIM2, FAM171A1, FAR2, FCER1G, FCRL6, FES, FGR, FHL1, GADL1, GALR1, GATA1, GATM, GDPD2, GIMAP1, GLB1L, GLUL, GMPR, GNAO1, GNAS, GNG7, GPR158, GPR4, GRB10, GRK3, HAL, HCK, HEMGN, HES1, HOMER1, HSD17B12, ICAM1, ICOS, IL12B, IL12RB2, IL15, IL1RN, ILK, IRAG1, IRAK2, IRF1, ITGAD, ITGB3, ITPKA, JAML, JUN, JUP, KAZALD1, KCNJ16, KIRREL2, KLRC1, KRT72, KYNU, LAMA5, LAMP1, LAPTM4B, LIMS1, LIPA, LITAF, LMCD1, LMNA, LRRC25, LRRC28, LRRN3, LTBR, MAB21L1, MAP2, MAP3K8, MCEMP1, MEIS1, MERTK, MICU1, MMP14, MPL, MPP1, MS4A7, MXI1, MYL9, MYOF, MZB1, NAIP, NCR1, NEU2, NFE2L2, NFE2L3, NINJ1, NLRP2, NOD1, NPC2, NPTX1, NQO1, NR1H3, NR4A1, NUPR1, NXPH3, OCSTAMP, P2RX1, P4HA3, PADI4, PAM, PAPSS2, PARVB, PAX8, PBX4, PDE11A, PDXK, PDZK1IP1, PECAM1, PILRA, PIP4P2, PIR, PLA2R1, PLAGL2, PLD1, PLEK, PLEK2, PLEKHB1, PLOD1, PLXNA1, PRF1, PRKCI, PRR5L, PSAP, PSTPIP2, PTAFR, PTGDR2, PTGS1, PTGS2, PTPN13, PTPRB, PTPRG, PTPRN, PYGO1, RAB13, RAB39B, RAB7B, RAMP3, RBPMS, RELT, RETN, ROGDI, RORA, RORC, RRAS, RSU1, RXRA, SAMD4A, SAXO1, SCAMP5, SCIN, SCML2, SCN9A, SDC3, SDC4, SDCBP, SERPINE1, SETD9, SIRPA, SKAP2, SLAMF8, SLC12A3, SLC13A4, SLC13A5, SLC16A5, SLC24A3, SLC25A19, SLC2A6, SLC31A2, SLC46A2, SLC49A4, SLC4A10, SLC6A4, SLC7A7, SLC7A8, SMURF1, SNX10, SNX18, SOAT1, SOD3, SPRY2, SPTB, ST6GALNAC6, STAMBPL1, STEAP3, STEAP4, STOM, STRIP2, STX11, STX2, STXBP1, SULT1B1, TBC1D2B, TBC1D8, TBC1D9, TBX21, TBXAS1, TCIRG1, TCN2, TEX2, TG, TGFB1I1, TGM2, THBS1, TIGIT, TIMP2, TIPE3, TLR2, TMBIM1, TMEM184B, TMEM51, TNFRSF8, TNFSF9, TNIP3, TNR, TOM1L1, TREML1, TRIM47, TRPM2, TSPAN17, TSPAN7, TYROBP, USP46, VNN2, VWF, WBP2, WIPF3, ZBTB12, ZBTB42, ZFHX3
Column: 41598_2018_33627_MOESM5_ESM.xlsx-Sheet1-Symbol
Caption: Dataset 5

Paper: PMC6194081 (part 1 of 2)
